Gene lists read by software from the paper's tables and supplementary files (Rummagene). Names were converted to human gene symbols, whatever the organism studied; row order is not kept.

Genes (5): ERBB2, RARA, SMS, TOP2A, TP53
Column: jamaoncol-5-366.nxml--Gene_Locus
Caption: Among 100 ASCO-CAP FISH group 4 (HER2-equivocal) breast cancers, we identified heterozygous deletions (**Table 2**)  Criteria for Evaluation of Heterozygous Deletions at Alternative Control Genomic Sites on Chromosome 17 by FISHSMSRARATP53TOP2AD17S122HER2

Paper: PMC6439848
